Paper: PMC11292901
Source: Rummagene, which extracts columns of genes from supplementary tables. Genes are given as human symbols even where the study used another organism, and not in the table's order.

Column: awae176_supplementary_data.pdf-12-Gene
Genes (11): ABCA7 BIN1 CLU CR1 MS4A4A MTCH2 PICALM PTK2B PTPRJ SLC24A4 SPI1

Column: awae176_supplementary_data.pdf-13-Gene
Genes (35): ADAMTS4 ANK3 BIN1 BTNL2 C4BPA CD2AP CLU CR1 ECHDC3 EPHA1 EPHX2 FBXO24 FCER1G FNBP4 GPC2 HLA-DQA2 HS3ST5 IDUA INPP5D JAZF1 MS4A4A NDUFAF6 NYAP1 PICALM PTK2B RASGEF1C SLC39A13 SNX31 SORL1 TREM1 TREML2 TSBP1 TSPAN14 USP6NL ZKSCAN1

Column: awae176_supplementary_data.pdf-14-SORL1
Genes (20): ABCA7 ACE ADAM10 ADAMTS1 APH1B APP ARHGAP45 ATP8B4 CASS4 CNN2 DOC2A FBXO33 FERMT2 GRN PLCG2 PRSS36 REXO1 RNF43 SCIMP SLC24A4
